Paper: PMC9652951
Source: Rummagene, which extracts columns of genes from supplementary tables. Genes are given as human symbols even where the study used another organism, and not in the table's order.

Column: 12916_2022_Article_2635.nxml--Gene
Caption: Partial correlation analysis in the CD cases (Table **2**)  Partial correlations analyzed in cases with CD, controlling for ageCorrelationFBP1G6PCG6PC3GLSGOT1GPT1PCK1PPARGC1ASLC2A2SLC5A1SLC6A19
Genes (11): FBP1 G6PC1 G6PC3 GLS GOT1 GPT PCK1 PPARGC1A SLC2A2 SLC5A1 SLC6A19
